Paper: PMC12137397
Source: Rummagene, which extracts columns of genes from supplementary tables. Genes are given as human symbols even where the study used another organism, and not in the table's order.

Column: 13346_2024_Article_1737.nxml-Table_4-Unnamed_0
Genes (10): ATP5PF, F10, F11, F12, F2, F3, F5, F7, F8, F9
